Paper: PMC6895894
Source: Rummagene, which extracts columns of genes from supplementary tables. Genes are given as human symbols even where the study used another organism, and not in the table's order.

Column: cancers-11-01756.nxml--Immune_Checkpoint_Receptor
Caption: molecules, i.e., ligands with their cognate receptors located on target and effector cells, respectively (**Table 1**)  Examples of suppressive (negative) and stimulatory (positive) immune checkpoint ligand–receptor pairs with cellular distribution of these molecules under physiological conditionsCTLA4PD-1LAG3TIGITTIM3VISTACEACAM1CD28OX40CD137 (4-1BB)GITRICOSCD27
Genes (11): CD27, CD28, CEACAM1, CTLA4, HAVCR2, ICOS, LAG3, TIGIT, TNFRSF18, TNFRSF4, VSIR
